Paper: PMC4308685
Source: Rummagene, which extracts columns of genes from supplementary tables. Genes are given as human symbols even where the study used another organism, and not in the table's order.

Column: elife02869s001.docx-0-Gene
Caption: yielding more than a single product. All PCR primers and conditions are listed in **Supplementary file 1**  PCR primers and conditions.DOI: http://dx.doi.org/10.7554/eLife.02869.020
Genes (5): BIRC3, MYD88, NOTCH1, SF3B1, TP53
